Paper: PMC5809840
Source: Rummagene, which extracts columns of genes from supplementary tables. Genes are given as human symbols even where the study used another organism, and not in the table's order.

Column: 13045_2018_Article_568.pdf-4-Unnamed_0
Genes (6): FAP, MUC1, PROM1, GPC3, FOLH1, PSCA
